Paper: PMC9149313
Source: Rummagene, which extracts columns of genes from supplementary tables. Genes are given as human symbols even where the study used another organism, and not in the table's order.

Column: Table_2.xlsx-Sheet2-Table_S2_List_of_differential_genes_in_5_clusters
Caption: and obtained a total of 13,571 genes across different clusters ( Figure 4A ; **Table S2**)  Click here for additional data file
Genes (79): PLIN1 APOB RNF224 UMOD CLCNKA MSLN KNG1 CRYAA APLF INHBE MTERF2 LRP2BP IL18RAP SLC5A2 FAM156B PCDHGA10 DIO1 C10orf95 CLDN8 PI16 ACKR1 NPHS2 CXCL5 CLDN16 SLC7A13 CD1E IL33R PNMA6A RGS7 CTXN3 KCNH6 SLC22A8 CCT6B TCEAL2 KIZ ZNF385C CASP12 AQP2 CD207 F8A2 CALML3 ALB KCNJ10 PADI1 ENPP6 CXCL1 ATP6V1B1 CALB1 NEB TTC36 NMNAT2 NXPH3 MAB21L3 ATG101 TBC1D30 SMCO3 ASGR2 ICA1L F8A3 FGB ERICH4 NPHS1 ANKRD53 IGLON5 CA3 CYP4F2 IGSF9B SLC12A1 TEX15 BDNF POLR2F GSTT1 SPINK2 SLC36A2 UPP2 ZNF541 KCNJ1 NOG CD300LG

Column: Table_2.xlsx-Sheet2-Unnamed_3
Caption: and obtained a total of 13,571 genes across different clusters ( Figure 4A ; **Table S2**)  Click here for additional data file
Genes (187): MMP16 TCN1 MAMSTR CILP2 GLI1 IL6 RDH8 COL10A1 LRRC14B CCL11 CHRDL2 KCNK15 VGLL3 IL1R2 THBS4 ASIP KERA GAD1 SRPX LRRC3 PLXNB3 CCR10 LAMP5 TM4SF19 GOLGA6L7 EPHX4 SUSD5 GNGT1 C1QTNF2 SPRED3 MMP9 HCAR2 BMP8A TTR CXCL8 GRIN2D TWIST1 KCND1 PHKG1 TNNT1 CCL7 SIX2 LMTK3 PPEF1 FAM180A VTN PPP2R2C REEP2 GPX2 TMEM158 TAGLN3 IGF2 DAPK2 DPYSL4 PCDHB8 DGKG TDO2 BARX1 PMEL KLB NR0B1 BRSK1 C6orf141 DNER CYP27B1 C3orf80 KRT81 GRID1 SYT8 FOXA2 RELN RUNDC3A SMKR1 PSD3 MFAP2 BPIFA2 MMP12 RSPO4 CILP CXCL3 MAP1LC3C WDR86 TGM1 SGCD ECEL1 MMP13 COL13A1 OXTR SLC16A10 ODAD3 CIDEC SCNN1G PRG4 ARTN DES KIF26B OVOL1 NLGN4X CCDC184 GYG2 TNNT3 PRR36 EPYC FOXD1 HACD1 PLPPR4 TF MYOCD ANGPTL8 TFF3 GREM2 NECTIN4 EIF5AL1 LIPH KRT17 ERFE TBX5 CWH43 COL11A1 PCDH7 CAPN11 ORM1 ISLR TMIE SHISAL1 SSC4D PTPRH LRRC15 ECE2 GREM1 CPXM1 SHISA2 CCNO SLC38A4 PTGS2 SFRP4 CEMIP CD7 NUPR2 WFDC3 LBP FAM167A WFDC10B TFR2 PLPP4 PAGE2B PCDHGA5 SFTA2 PAGE2 ARSI KCNH2 IGSF23 APBA2 LRFN1 AKR1B10 NUDT11 PCBP3 CBX2 EPHB1 ADAMTS14 CFHR1 CGA STAC NPIPA1 MMP1 BIK SYN1 TFAP2A SULT1A2 SBSN ZNF469 PIANP SCX SCNN1B GAS1 OSR2 PNOC B4GALNT3 PODNL1 CDH3 GLI2 ENOX1 ARHGAP40 TPBGL LEFTY1 CD177 NRIP3
